Paper: PMC8910454
Gene lists read by software from the paper's tables and supplementary files (Rummagene). Names were converted to human gene symbols, whatever the organism studied; row order is not kept.

Column: ijms-23-02655.nxml--Gene
Caption: s and at 60 °C for 1 min. The primer sets are shown in **Table 1**  List of PCR primersBCL-2Reverse PrimerBCL-XLPSMB1PSMB2PSMB3PSMB4PSMB5PSMB6PSMB7BIPCHOPs-XBP1GADD34RPL32
Genes (10): DDIT3 PPP1R15A PSMB1 PSMB2 PSMB3 PSMB4 PSMB5 PSMB6 PSMB7 RPL32
